Paper: PMC12481885
Gene lists read by software from the paper's tables and supplementary files (Rummagene). Names were converted to human gene symbols, whatever the organism studied; row order is not kept.

Column: main.nxml-Table_5-Lead_QTL
Genes (34): TWIST2, CROCC, NPNT, DMWD, ZKSCAN4, ZSCAN21, BTC, GNA12, MMP15, RARB, FAM227B, HLA-E, NTN4, BTN2A1, DENND2D, TESK2, RBMS3, CISD3, HLA-DRB5, RASSF10, GABBR1, RIN3, ADAM19, TSPAN14, FBXO38, COX7A2L, IER3, EEFSEC, GM2A, PKD2, THSD4, HHIP, NSRP1, TMEM170A

Column: mmc1.pdf-5-Unnamed_7; mmc2.pdf-13-Unnamed_7
Genes (11): FBXO38, THSD4, HHIP, TWIST2, NPNT, ADAM19, IER3, PKD2, RARB, TMEM170A, EEFSEC

Column: mmc1.pdf-6-Unnamed_7; mmc2.pdf-14-Unnamed_7
Genes (8): RASSF10, NTN4, DMWD, BTC, ZSCAN21, DENND2D, CROCC, RIN3

Column: mmc1.pdf-8-Unnamed_7; mmc2.pdf-16-Unnamed_7
Genes (10): FAM227B, CISD3, COX7A2L, GNA12, RBMS3, MMP15, TSPAN14, TESK2, NSRP1, GM2A
